Paper: PMC11216897
Gene lists read by software from the paper's tables and supplementary files (Rummagene). Names were converted to human gene symbols, whatever the organism studied; row order is not kept.

Column: v319.xml-Table_2-DosagesensitiveX-linkedgene
Genes (6): CXCR3, TLR7, FOXP3, CD40LG, BTK, OGT
